Paper: PMC13631504
Gene lists read by software from the paper's tables and supplementary files (Rummagene). Names were converted to human gene symbols, whatever the organism studied; row order is not kept.

Column: can-25-4403_supplementary_figure_9_suppsf9.pdf-0-NKAIN4; EMS218232-supplement-Supplementary_Figure_9.pdf-0-NKAIN4
Genes (16): B4GALNT3 COL25A1 DLK1 ELFN1 EMID1 FITM1 IGSF3 IL17RD LRRN1 PODXL2 PTPRT SCUBE1 SMOC1 ST8SIA5 VASH2 VWCE

Column: can-25-4403_supplementary_table_2_suppst2.xlsx-Lineage-specific_gene_modules-Unnamed_2; EMS218232-supplement-Supplementary_Table_S2.xlsx-Lineage-specific_gene_modules-Unnamed_2
Genes (192): ACAN ADAM12 ADAM15 APBB1IP APLNR ARHGDIB ARPP21 BLNK C1QTNF1 CAPN6 CAV1 CAVIN2 CBLN2 CCBE1 CCDC80 CCN1 CD34 CD37 CD38 CD52 CD53 CD79A CD79B CD93 CDH11 CDH15 CDH2 CDH5 CFD CHL1 CKB CLDN5 CLDN6 CLEC2D COL11A2 COL14A1 COL27A1 COL6A3 COL8A2 CORO1A CRABP1 CRABP2 CXCR4 CYP1B1 DLX3 DSP ECRG4 ECSCR EDN3 EMCN EMP1 ENG EPYC ERRFI1 ESAM ESM1 FBLN1 FBN2 FGFR4 FLT1 FRMD6 FRZB GAS2 GAS6 GGT5 GHR GMFG GNG7 GPRC5C HAPLN1 HLA-B HLA-C HLA-DMA HLA-DPA1 HLA-DPB1 HLA-DRA HLA-DRB1 HOXA10 IBSP ICAM2 ID4 IFI16 IFITM5 IGLL1 KDR KREMEN2 KRT17 KRT18 KRT19 LAMA4 LAPTM5 LEPR LGALS9 LMO7 LOX LPAR6 LPL LRRC17 LSP1 MAB21L2 MACROH2A2 MATN1 MATN3 MEOX2 MIA MMP13 MSC MYCT1 MYF5 MYO6 MZB1 NDRG2 NFE2 NFIB NIBAN3 NKAIN4 NNAT NNMT NRP1 NSG1 OLFML2B OLFML3 OMD OSR2 PAPPA PDLIM1 PDLIM3 PECAM1 PERP PFN2 PLPP3 PLVAP PLXND1 PRELP PRRX1 PSMB8 PSMB9 PTH1R RAB20 RAPSN RBP1 RCSD1 RHBDL2 RNASE1 RSPO3 S100A14 S100B S1PR3 SATB2 SCARA3 SCRG1 SCX SEMA6D SFRP2 SGCA SLC1A3 SNAI2 SNORC SOCS2 SOSTDC1 SOX11 SOX9 SP7 SPINT1 SPP1 SRGN STXBP2 TESC TF TFPI TGFBI TIE1 TM4SF1 TMSB15A TNC TNFAIP6 TP53I11 TPST1 TSPAN7 TUBB2B TWIST2 UNC5B VAMP5 VAMP8 VGLL3 VPREB1 VPREB3 WDR86 WFDC2 WNT6 WWP2 ZFHX4

Column: can-25-4403_supplementary_table_3_suppst3.xlsx-89-gene_signature_defining_the-Unnamed_1; EMS218232-supplement-Supplementary_Table_S3.xlsx-89-gene_signature_defining_the-Unnamed_1
Genes (85): ABLIM3 ACTC1 ACTN2 ADGRA1 ADRA2C AFAP1L1 AIF1L AJAP1 ANKRD18A ANKRD33B ANKS1B ARHGEF6 B3GALT5 BAIAP2L1 CACNB2 CDH13 CHRNB1 CHRND CPPED1 CYFIP2 DYSF ECHDC3 EDN3 ENO3 FCGBP FITM1 FRMPD1 FSTL4 GATM HDAC11 HEYL HMCN2 IFITM10 ITGA7 ITIH5 JPH2 KCNIP1 KCNN3 LRMDA MICAL1 MICAL2 MTCL1 MYCN MYL4 MYMK MYO5B MYOG N4BP3 NMRK1 NOS1 NTN4 NTRK3 PCSK6 PLEKHG4B PLPPR1 PNPLA4 POPDC1 POPDC3 PPP1R13B PRKCZ PTPRN2 PTPRT RASSF4 RBM20 RIMBP2 RIPOR2 RYR3 SCUBE1 SHD SLC16A10 SLC7A7 SMPDL3A SPECC1 STC2 TMCC3 TNNI2 TNNT2 TNNT3 TOX2 TOX3 TRIM55 TRIM72 TRPC1 TSPAN15 TSTD1

Column: can-25-4403_supplementary_table_4_suppst4.xlsx-Spatially_variable_genes-Unnamed_1; EMS218232-supplement-Supplementary_Table_S4.xlsx-Spatially_variable_genes-Unnamed_1
Genes (166): A2ML1 ADM AIF1L ALOX12 ANGPTL7 ANXA8 APLN APLNR BNIP3 CA9 CASQ2 CCL14 CCL19 CCN1 CCN2 CD177 CD34 CD55 CDA CDH1 CDH5 CEACAM1 CEP85 CLDN1 CLDN5 CLDN7 CLEC14A CLIC3 COL18A1 COL25A1 COL2A1 COL4A1 COL4A2 COL7A1 COMP CRNN CXCL10 CXCL11 CXCL9 CYP24A1 DEFB4A DIO2 DLK1 DLL4 DMKN DSG1 DST DUOX2 DUOXA2 EEF1G EMP1 ENO2 ENPP2 EPAS1 EPHA2 EPHA7 ESM1 F13A1 FGFR4 FLNC FREM2 FUT3 GJA5 GRIK3 HEY1 HK2 HOPX HOXB7 HSPA6 HSPB8 HTR4 ICOSLG IFI44L IFIT1 IFIT2 IFIT3 IGF2 IL1A IL1RN IL36G INHBB INPPL1 INSR ITGB4 KDR KLK10 KLK6 KPRP L1CAM LAD1 LAMB3 LAMP3 LDHA LGALSL LRG1 MAL MALL MCAM MEGF10 MMP13 MMP9 MPZ MUC4 MX1 MXD1 MYH9 MYOD1 NDRG1 NES NNAT NOS2 NOS3 NOTCH4 NR4A1 NRN1 OAS1 OAS3 PAPPA PECAM1 PEG10 PGA3 PI16 PIM1 PLAT PLVAP PODXL POSTN PPIF RGS5 RSAD2 RYR1 SCNN1A SELP SERPINB2 SERPINB4 SFRP4 SH3BGRL2 SHANK3 SLC2A1 SLC2A3 SLC5A1 SLC7A5 SLIT3 SOX10 SOX18 SPINK7 STC2 TENT5B TGFA TGM1 TGM3 TGM6 THY1 TIE1 TINAGL1 TMEM119 TMEM45A TMEM45B TMPRSS11E TMPRSS2 TNC TNNT2 TRPM3 VEGFA VGF ZNF683

Column: can-25-4403_supplementary_table_5_suppst5.xlsx-FOXO1-driven_transcriptional_ch-Unnamed_2; EMS218232-supplement-Supplementary_Table_S5.xlsx-FOXO1-driven_transcriptional_ch-Unnamed_2
Genes (1071): A2M A4GALT ABAT ABCA1 ABCA9 ABCC4 ABHD17C ABHD6 ABI3 ABTB1 ACADL ACKR3 ACTG2 ACVRL1 ADAM11 ADAMTS17 ADAMTS19 ADAMTS5 ADAMTS9 ADAMTSL3 ADARB2 ADCY1 ADCY7 ADD3 ADGRB2 ADGRE2 ADGRF5 ADGRL1 ADIRF ADORA1 ADORA2A ADRA2A AFAP1L2 AFF1 AFF2 AFF3 AFM AFP AGMO AGTR2 AHNAK2 AHR AHRR AK5 AKR1C2 AKR1C3 ALDH1A2 ALDH1L2 ALDH3B1 ALK ALPK3 ALS2CL ALX1 AMOT AMPH ANGPT1 ANGPTL1 ANK1 ANKH ANKRD18A ANKRD33B ANKS1A ANO4 ANO5 ANOS1 ANPEP ANXA3 AP1M2 APBA1 APELA APH1B APLN APLNR APOBEC3B APOL6 AQP3 ARAP3 ARHGAP15 ARHGAP18 ARHGAP28 ARHGEF10L ARHGEF2 ARRB1 ARSA ARSG ASIC2 ASTN2 ATP10A ATP1A2 ATP6V0A4 ATP8A1 ATP8A2 ATP8B4 ATRNL1 B3GALT1 B3GNT8 B4GALNT1 B4GALNT4 BAMBI BCAS1 BCHE BDKRB2 BEAN1 BEND7 BEX1 BHLHE40 BHMT2 BMERB1 BMP5 BRINP3 BST1 BTBD3 BTG2 C10orf71 C11orf87 C12orf75 C1GALT1C1L C1QTNF2 C1orf105 C1orf56 C2CD4A C2CD4B C6orf141 CA10 CA12 CA3 CACNA1S CACNA2D3 CADM1 CADPS CAMK1D CAMK2N1 CAPG CARD16 CASZ1 CATSPER1 CAV1 CAV2 CAV3 CAVIN3 CCDC159 CCDC184 CCDC3 CCDC60 CCL2 CCM2L CCN1 CCN4 CCNO CD163L1 CD274 CD36 CD44 CD68 CD79B CD9 CDA CDH12 CDH2 CDH20 CDH3 CDH6 CDH7 CDKN1A CEBPD CEMIP CEND1 CERS4 CFAP45 CFI CGNL1 CHN2 CHRDL1 CHRNA1 CHRNA3 CHRNB1 CHRNB4 CHRND CHRNG CHST1 CHST15 CHST7 CIMAP3 CLCF1 CLEC1A CLEC2A CLIC6 CLMP CLU CNN1 CNR1 CNTFR CNTN4 CNTN6 CNTNAP3B COBLL1 COL11A1 COL12A1 COL14A1 COL1A1 COL2A1 COL5A3 COL6A3 COL6A6 COL8A1 COLEC10 COLEC12 COLGALT2 CORO2A CORO2B CORO6 COTL1 COX6A2 COX7A1 CPA4 CPA5 CPED1 CRABP2 CRACDL CREB3L1 CRMP1 CSDC2 CSF2RA CSRP3 CST6 CTNNA3 CTSG CTSH CTSS CTSZ CXCL12 CXCL14 CXCL2 CXCL3 CXCR4 CXXC4 CXXC5 CYB5R1 CYGB CYP26B1 CYP39A1 CYRIA CYSLTR1 DAB1 DACT1 DACT3 DBH DCC DCDC2C DCN DDIT4 DDIT4L DEPP1 DES DGKI DHRS2 DKK1 DLC1 DLK1 DLL1 DLX2 DLX6 DNAJC6 DNM3 DOCK11 DOCK2 DOK3 DPH6 DPP10 DPYSL5 DRAXIN DRGX DSE DTX1 DTX4 DYNC1I1 EBF2 ECM1 EDN3 EDNRB EFCAB5 EFHC2 EFNA2 EGFLAM EHD3 ELFN1 ELMO1 ELMOD1 ELOVL3 EMCN EMILIN3 EMP1 EN2 ENHO ENO3 ENPEP ENPP2 EPB41L1 EPB41L3 EPDR1 EPHA5 EPHB1 EPHB2 EPHX4 EPOR EPS8L2 ERBB3 ERBB4 ERG ESRRG ETV2 EVA1A EXOC3L1 F13A1 F2RL2 F2RL3 FABP3 FADS3 FAM124A FAM135B FAM13C FAM162B FAM163A FAM178B FAM241A FAM25A FAM81A FAP FAXC FBXL5 FBXO10 FCER1G FCGR2A FCRLA FCRLB FER1L6 FERMT3 FEV FGF10 FGF14 FGF18 FGF7 FGF8 FGFR4 FHOD3 FIBIN FILIP1 FLNC FLT1 FOLR1 FOS FOXC1 FOXC2 FOXF1 FOXG1 FOXL2 FRAT1 FREM1 FRG2 FRMD4A FRMD4B FRMD6 FRMD7 FRMPD4 FRZB FST FUOM FZD8 GAB3 GABRA2 GABRA5 GABRB1 GABRG3 GABRR1 GAD1 GADD45A GALK1 GALNT16 GALNT5 GAP43 GARIN5A GAS2 GAS6 GAS7 GASK1B GATA2 GATM GBP1 GBX2 GCNT1 GDF15 GDF6 GDNF GFOD1 GGT5 GIPC3 GJA5 GLDC GLI3 GLT8D2 GMFG GMPR GNG4 GNGT2 GPAT3 GPC3 GPD1L GPR153 GPR37 GPR65 GPRC5A GPRIN3 GPX7 GRAMD1C GRB10 GREM1 GREM2 GRIK2 GRIK4 GRIN2B GRIN3A GRK3 GRK5 GSG1 GXYLT2 H2AJ HACD2 HBEGF HCN1 HCN2 HEBP1 HECW1 HERC5 HES7 HEYL HGF HHIP HIC1 HKDC1 HLA-C HNMT HOXA2 HOXB13 HOXB9 HOXD1 HOXD3 HOXD8 HOXD9 HRC HSBP1L1 HSD17B2 HSD17B8 HSPA1A HTATIP2 HTR7 HTRA3 HYKK ICAM2 ICAM4 ICOSLG ID4 IFI16 IFI44 IGDCC3 IGFBP3 IGFBP4 IGFBP5 IGFBP6 IGFBP7 IGFBPL1 IGSF9B IL11 IL1RAPL2 IL21R IL32 IL4R INKA1 INPP5D INS-IGF2 INTU IRAK3 IRF1 IRF7 IRX3 IRX6 ISLR ITGA8 ITGB5 ITGB8 ITM2A ITPK1 ITPKB ITPRID2 JADE2 JAG2 JCAD JPH1 JSRP1 KANK4 KAZN KBTBD8 KCNB1 KCNC3 KCND2 KCNE4 KCNIP4 KCNJ2 KCNJ6 KCNK13 KCNMB4 KCNN2 KCNN3 KDR KIAA1614 KIF1A KIF25 KIF26B KIF5C KLF4 KLF5 KLHL3 KLHL30 KLHL35 KLHL4 KLHL6 KREMEN2 KRT17 KRTAP4-8 LAMA4 LAMB4 LAMP5 LAPTM5 LAYN LBH LBX1 LCP1 LCTL LDB2 LEF1 LEFTY1 LGALS7B LGI1 LGI2 LGR5 LHX8 LIFR LIMCH1 LIMS2 LIN7A LIN7B LLGL2 LMO3 LMOD1 LMX1B LONRF2 LOX LOXL3 LPAR3 LPL LRATD2 LRCH2 LRMDA LRP1B LRRC10B LRRC32 LRRC4C LRRK1 LRRN3 LRTM1 LTBP1 LYPD1 MAF MAFF MAML3 MAMSTR MAN1C1 MAOA MAP10 MAP1B MAP1LC3C MAP2K6 MAP3K1 MAP7D2 MAPK15 MARK1 MAST1 MATCAP2 MCAM MCTP1 MEIS1 MEIS2 MEIS3 MEOX1 MEST MET MFAP4 MFAP5 MFSD2A MGLL MGP MICB MID2 MINAR2 MITF MKX MMP1 MMP15 MMP17 MMP9 MN1 MORC4 MOV10L1 MOXD1 MPV17L MRAS MRGPRF MT2A MTUS2 MYCL MYEOV MYH14 MYH2 MYH7 MYLK MYMK MYO1E MYOCD MYOD1 MYOG MYRIP N4BP3 NALCN NALF1 NAV2 NBEA NCKAP1L NDRG1 NEB NECAB1 NECTIN1 NEFM NELL1 NFATC2 NFIX NGFR NHS NHSL2 NIBAN1 NIPAL2 NKAIN2 NKX3-2 NKX6-1 NLGN4X NMRK1 NNAT NNMT NOG NOL3 NPAS2 NPAS3 NPDC1 NPM2 NPNT NPR3 NPSR1 NPY NRBP2 NRCAM NRG2 NRN1 NSG1 NT5E NTN4 NTS NUDT14 OAS2 OIT3 OLFM2 OLFML2A OLFML3 OSR1 OSTF1 OTUD1 OXR1 PAK3 PALD1 PALM PAQR5 PARM1 PARP10 PARP14 PARP15 PAX1 PAX7 PBXIP1 PCBP3 PCDH17 PCDH19 PCGF5 PCSK2 PCSK9 PDCD1LG2 PDE11A PDE4B PDGFRL PDZD2 PDZRN3 PECAM1 PFKFB3 PGAP4 PHGDH PIANP PIK3AP1 PIK3CB PIK3CD PIK3CG PIPOX PITX3 PIWIL2 PLA2G4A PLA2G7 PLA2R1 PLAAT4 PLAC8 PLAT PLAU PLCB4 PLEKHD1 PLEKHF1 PLEKHG5 PLEKHS1 PLLP PLP2 PLPP3 PLS3 PLXDC2 PLXNA4 PNMA2 POLD4 POSTN POU4F1 POU4F2 PPFIA2 PPP1R1C PRAMEF2 PRDM12 PRDM16 PRDM6 PRELP PREX2 PRICKLE2 PRKAA2 PRKAR2B PRKCD PROM1 PROSER2 PROX1 PRR29 PRR32 PRSS23 PRSS56 PTGER3 PTGER4 PTGIS PTGS1 PTH1R PTN PTPN13 PTPRE PTPRQ PTPRT PTPRU PTPRZ1 PYGO1 RAB20 RAB36 RAMP1 RAMP2 RAPGEF5 RAPSN RARB RASIP1 RASL10B RASSF2 RASSF9 RDH10 RERG RETREG1 RFTN2 RFX8 RGL1 RGS1 RGS21 RGS5 RGS7BP RGS9 RHOJ RNF157 RNF175 RNF182 ROBO3 ROPN1L ROR1 ROR2 RRAGD RRAS RSPO2 RSPO3 RTL1 RTN2 RUBCNL RUNX2 RYR2 S100A10 S100A16 S100A3 S100A4 S100A6 S1PR1 SAMD3 SAMSN1 SARDH SATB1 SCN2A SCN3A SCN3B SCN4A SCN7A SCRG1 SCUBE3 SDC4 SDK2 SECTM1 SEL1L3 SEMA4F SEMA5B SERINC2 SERPINB2 SERPINI1 SERTAD1 SERTAD4 SETBP1 SEZ6 SEZ6L2 SFRP1 SFRP2 SFRP4 SGCA SGCZ SH2B2 SH2B3 SH2D3C SH3BGRL3 SH3RF2 SHB SHC3 SHISA2 SHISA6 SHROOM2 SHROOM4 SI SKAP2 SKP2 SLA SLC12A8 SLC16A3 SLC16A9 SLC18A1 SLC1A3 SLC22A17 SLC22A4 SLC2A9 SLC35G1 SLC37A2 SLC38A4 SLC43A2 SLC45A2 SLC4A4 SLC6A15 SLC6A6 SLC7A11 SLC7A7 SLC9A7 SLC9A9 SLC9C1 SLFN11 SMAGP SMARCD3 SMOC2 SNED1 SNTG1 SOBP SOCS1 SOD3 SORCS1 SOX15 SOX2 SOX3 SOX5 SOX7 SP6 SPATA16 SPECC1 SPHKAP SPOCK1 SPOCK3 SPP1 SPR SPRR2E SRPK3 SRPX2 SRRM4 SSC5D SSH3 ST6GALNAC3 ST8SIA1 ST8SIA5 STAC STAC3 STAT5A STC1 STC2 STEAP1B STING1 STRA6 STX11 STX3 STXBP6 SULF2 SULT1B1 SULT1E1 SUN2 SVEP1 SYCE1L SYNE3 SYNPO SYT10 SYT14 SYT2 SYT5 SYT6 SYT7 SYTL1 SYTL2 TACR3 TAL1 TAPBPL TBX3 TBX4 TCEA3 TCF24 TCHH TCIM TDRD1 TENM3 TENT5B TENT5C TESMIN TFAP2C TFEC TGFA TGFB2 TGFBR3 TGM2 THEMIS THEMIS2 THSD1 THSD7A THSD7B TIAM1 TIE1 TIPARP TLE3 TLR4 TMBIM1 TMCO4 TMEM154 TMEM158 TMEM171 TMEM178A TMEM190 TMEM200A TMEM240 TMEM47 TMEM88 TMPRSS15 TNC TNFAIP6 TNFRSF19 TNFRSF21 TNFRSF4 TNFRSF8 TNFSF18 TNFSF4 TNMD TNN TNNC1 TNNI2 TNNI3 TNNT1 TNXB TOR4A TOX3 TP53I11 TPPP3 TRABD2B TRANK1 TRDN TRIB2 TRIL TRIM51 TRIM58 TRIM7 TRIM71 TRIM72 TRMT9B TRNP1 TRPV2 TRPV4 TSHZ2 TSPAN12 TSPO TTC6 TTC9 TTLL7 TTN TTYH1 TUBA4A TWIST2 TXNIP UBASH3B UBL3 UGT2B4 UNC5C UPP1 VAMP8 VASH1 VGF VGLL3 VIPR1 VMO1 VSIR VSNL1 VSTM2A VWA5A VWA5B1 VWDE VWF WNK4 WNT5A WNT5B WT1 WWOX XPNPEP2 XRCC4 YPEL2 YPEL3 ZBED11 ZC3H12A ZDHHC19 ZFHX2 ZFP36L1 ZFP36L2 ZNF385D ZNF395 ZNF536 ZNF665 ZNF697 ZNF704 ZNF729 ZNF804A

Column: can-25-4403_supplementary_table_6_suppst6.xlsx-TFs_upregulated_in_converged_ce-Unnamed_1; EMS218232-supplement-Supplementary_Table_S6.xlsx-TFs_upregulated_in_converged_ce-Unnamed_1
Genes (30): CUX2 DMRTA2 DRGX FOXO4 HES6 HSF2 LHX1 LHX4 LMX1B MAFA MAZ MNX1 MYOD1 MYOG NEUROD2 NFE2L1 NHLH1 OLIG1 OLIG2 OTX2 PAX2 RORC SIX1 SNAI1 SOX8 SRF TFAP2E THAP11 VEZF1 ZBTB18

Column: can-25-4403_supplementary_table_8_suppst8.xlsx-Annotated_List_of_Targets-Unnamed_1; EMS218232-supplement-Supplementary_Table_S8.xlsx-Annotated_List_of_Targets-Unnamed_1
Genes (130): ACVR2B ADCK5 AIF1L ANK1 ANKRD13B APBA2 ARK2C ARPP21 ARVCF ASPM B4GALNT3 BCHE BRIP1 BRPF1 C14orf93 C4orf46 CAV3 CCDC136 CCDC15 CCNE1 CDH15 CECR2 CENPU CHRND CHRNG CIB2 COL25A1 COL2A1 DLK1 EDN3 ELFN1 EMID1 ENO3 FAM184A FGFR4 FITM1 FRAS1 FRMPD1 FST GABRB3 GAPDH GINS2 GLRB GPC2 GPC3 GRIA4 HAUS7 HENMT1 HES6 HHIP HOMER2 HUNK IGSF3 IL17RD IMPA2 KANK4 KCNH2 KIAA1549 KIAA1614 KLHL41 KPTN LRRN1 MEGF10 MEX3A MIS18A MUSK MYCN MYL4 MYOD1 MYOG NKAIN4 NPNT NPY NTRK3 PEG10 PGBD5 PITX1 PITX2 PITX3 PKIA PKNOX2 PLEKHG3 PODXL2 POPDC1 POPDC3 PPFIA4 PROM1 PSTK PTH1R PTPRT RAPSN RBFOX1 RBM20 RBM24 RYR1 SCN3B SCUBE1 SCX SH3BGR SHD SHISA2 SLC5A6 SMOC1 SMPD2 SNTG2 SOX11 SOX8 SPEG SPSB4 SRPK3 ST8SIA5 SYNPO2L TBC1D24 TBX1 TMEM201 TMEM25 TNNI1 TNNI2 TNNT2 TRIM55 TRIM72 TTYH2 UBE2C VASH2 VLDLR VWCE WNT5B WSCD1 ZNF383 ZNF556
